Paper: PMC5844962
Source: Rummagene, which extracts columns of genes from supplementary tables. Genes are given as human symbols even where the study used another organism, and not in the table's order.

Column: 41598_2018_21770_MOESM2_ESM.xlsx-List_validations-Gene
Caption: which cannot. Indeed, out of the 48 tested cases, we were able to validate 4**1**  Supplementary Table 1
Genes (46): PGAP6, ZNF511, ESRP1, MELK, MYO9A, NPHP3, USP39, STIL, ERC1, MYO5B, NCOR1, ESYT1, FLNA, HNRNPA2B1, ZNF627, IFT140, HERC3, ZBTB40, ENAH, PAK1, TIA1, MITD1, EEF2KMT, FUBP1, WDR54, RTN3, BRD4, MBNL1, PATJ, PBRM1, DLGAP5, DDX6, SRSF3, STK4, NOTCH2, ESYT2, NPM1, MRPL9, CTSL, NEMF, IDS, PAM, PIF1, ACSF2, STX3, PLEKHA3
